Paper: PMC4247388
Gene lists read by software from the paper's tables and supplementary files (Rummagene). Names were converted to human gene symbols, whatever the organism studied; row order is not kept.

Column: aging-06-879.pdf-9-Symbol
Genes (19): GRM1 ALOX5 GAN EPC1 GRIK2 ABRA CLSTN2 VEGFD CALHM2 FPGT DERL1 C5 CLPB EPB41L1 ANXA7 CDADC1 CDCA7 GEMIN4 AP3B1

Column: aging-06-879.nxml--Symbol_human
Caption: amino acid change with potential relevance to vascular aging in the bowhead whale (Table **4**)  Proteins with unique amino acids in the bowhead whale compared to 67 vertebratesAA changes correspond to residue locations in the translated human RefSeq mRNA entry (typically the longest RefSeq entry of each gene). Genes shown in bold were checked by BLAST analysis of raw sequence data. Some of the genes in this table, especially those not shown in bold, may be false-positivesABRAAP3B1ANXA7ALOX5CALHM2CLSTN2CDCA7FIGFCLPBC5CDADC1DERL1EPC1EPB41L1FPGTGEMIN4GANGRIK2GRM1HSP90AB1HIPK1HIPK3LIG3MAP3K7MMS19NHSN4BP3NPTX2NOP2NRDE2NCOA2NCOA7NOL6OIT3OSGIN2PALM2-AKAP2PTCH1PDE4DIPPOLDIP3KCND2PRKAR1APCDHAC2SERPINC1STRNTMEM214TMEM25TRIM29TATVPS13B
Genes (49): PDE4DIP KCND2 TMEM214 OIT3 MAP3K7 DERL1 CLPB GRIK2 MMS19 NOP2 TRIM29 POLDIP3 CLSTN2 TMEM25 N4BP3 NRDE2 CDADC1 NCOA7 NOL6 EPB41L1 NHS PRKAR1A NPTX2 HIPK1 NCOA2 VPS13B CDCA7 ABRA OSGIN2 C5 TAT ANXA7 PALM2AKAP2 SERPINC1 ALOX5 HSP90AB1 HIPK3 LIG3 STRN GRM1 PCDHAC2 VEGFD EPC1 AP3B1 GAN GEMIN4 FPGT CALHM2 PTCH1
